Paper: PMC11285185
Source: Rummagene, which extracts columns of genes from supplementary tables. Genes are given as human symbols even where the study used another organism, and not in the table's order.

Column: supplementary_table_s4_bbae373.xlsx-Sheet1-TF
Genes (6): CEBPB JUND MAX MYC NRF1 SRF
